Paper: PMC9131564
Source: Rummagene, which extracts columns of genes from supplementary tables. Genes are given as human symbols even where the study used another organism, and not in the table's order.

Column: 12974_2022_2481_MOESM1_ESM.docx-0-Biomarkers_pg_mL
Caption: The plasma levels of **1**  Additional file 1: Table S1. Plasma levels of 10 inflammatory markers of the discovery cohort. Table S2. The ability of combined discovery markers for the diagnosis of PD. Table S3. Clinical characteristic PD participants from five centers. Table S4. Plasma levels of four inflammatory markers of the validation cohort. Table S5. Evaluation of four biomarkers for progression of MMSE. Table S6. Evaluation of four biomarkers for progression of NMSQ. Table S7. Evaluation of four biomarkers for progression of SCOPA-AUT. Table S8. Evaluation of four biomarkers for progression of SS-16. Table S9. Evaluation of four biomarkers for progression of RBDSQ
Genes (7): CCL15, CCL20, CCL3, CX3CL1, CXCL12, IL10, IL6
